Gene lists read by software from the paper's tables and supplementary files (Rummagene). Names were converted to human gene symbols, whatever the organism studied; row order is not kept.

Genes (48): AGT ATP1A2 AURKB CD9 CLU CREB5 CSRP2 DCX DHRS3 DLX1 DLX5 EMP3 ERBB4 GFAP GSN HMGB2 HMGN2 HOPX HSPB1 IFI6 IFITM3 KNL1 LIX1 LRP10 LTBP1 MKI67 MT2A NEUROD2 NNAT NQO1 NR4A3 NRXN3 PIMREG PLCD1 PLPP3 PON2 PTN PTPRZ1 RTKN S1PR1 SERPINH1 SLC25A37 SPC24 STMN1 VIM VSTM2A ZFP36L1 ZWINT
Column: mmc6.xlsx-Sheet1-Unnamed_2
Caption: Table S5. Top 50 Marker Genes between Cluster 1 and Other Clusters in the Two Lines Separately, Related to Figure 6A

Genes (47): ACTB ACTG1 ARC ASCL1 ATP1A2 CAMK2A CCDC88A CLU CNTNAP2 COL4A5 CXCR4 DCX GSTM2 HEY1 IFI6 INA JUN LHX2 MEIS2 MID1 MLLT11 NCALD NEUROD2 NEUROD6 NNAT NSG2 PDZRN3 PHYHIP PLS3 RTN1 SDC2 SERPINH1 SLC17A7 SLC1A3 SOX2 SOX4 STMN1 STMN2 SVIP TBR1 TMEM123 TUBA1A TUBB6 UNC5A VAT1L VIM ZFP36L1
Column: mmc6.xlsx-Sheet1-Unnamed_7
Caption: Table S5. Top 50 Marker Genes between Cluster 1 and Other Clusters in the Two Lines Separately, Related to Figure 6A

Genes (241): ABCC8 ACSL4 ADAMTS13 AGBL4 AGGF1 AHR AIFM1 AKR1E2 ALG10B ALKBH3 AMIGO1 ANKRD45 ANXA2R ASXL1 ATG4B ATP1A2 BCL2L1 BEX2 BEX3 BEX4 CBR1 CCDC152 CCDC74B CCND1 CCZ1 CCZ1B CD99L2 CDC42SE2 CDK16 CHURC1 CLCN5 CNTNAP3B COCH COLEC11 COMMD7 COMT CPQ CREB3L4 CTSF CYB5A CYP4V2 DDX11 DIPK1B DIRAS3 DLAT DLK1 DNAJC15 DPP6 DRC8 EFCAB13 EIF3K ERCC2 FAM171A1 FANCF FGF2 FIG4 FIGNL1 FN3K GAA GCA GEMIN8 GLI4 GLT1D1 GOPC GPM6B GPR108 GPRASP3 GRHPR H2AC25 HEPH HIC1 HLA-A HLA-C HLA-DMA HLA-DPB1 HM13 HSD17B4 HSPA4L IL17RC ILRUN INPP5F IRAK1 IRAK2 KANSL1 KBTBD7 KHDRBS3 KIF3B KSR2 LETMD1 LIF LY6E LY6H LYNX1 MADCAM1 MAPRE1 MAPT METTL27 MFAP2 MIDEAS MKRN3 MLH3 MMEL1 MMP14 MOCS2 MORF4L2 MPDU1 MRI1 MSRB2 MXRA7 MYD88 MZT2A NEU4 NHERF2 NME1-NME2 NMRAL1 NMRK1 NOL4L NOMO3 NPIPB15 NPRL3 NQO2 NUTM2A OCRL OGFRL1 PCDHA2 PCDHA3 PCDHA5 PCDHA6 PCDHB15 PCDHB5 PCDHB8 PCDHGA10 PCDHGC4 PCGF3 PDE6B PDPR PDRG1 PEAK1 PHF6 PHLDB3 PINLYP PLAGL2 PLEKHA2 POFUT1 POLD2 POMZP3 POU3F4 PRDX3 PRKAR1B PRKCQ PROS1 PRRG1 PSMG1 PSTPIP2 PTMA PTN PTPRN PUDP PYROXD2 QRICH2 RAB9A RASSF4 RHOQ RNASEL RND1 RNF5 RPSA2 RTL8A RUFY1 S100A6 SAMD11 SEL1L3 SGSM2 SHROOM1 SIGIRR SIGMAR1 SIRAL2 SKI SLC12A4 SLC15A4 SLC16A2 SLC25A14 SLC2A10 SLC35A2 SLFN11 SMARCA1 SMS SNCG SPATC1L SPRN SRR STPG1 STYXL1 SUSD1 TCEAL5 TCEANC TCHH TCTA TFCP2 THEM6 THRA TM9SF4 TMEM121 TMEM63B TMEM80 TMSB4X TNFRSF10B TNFSF9 TRIM7 TSPYL5 UBQLN2 USP11 USP44 USP9X UTP14A WASHC2A WWP1 XKR7 ZDBF2 ZDHHC9 ZFP3 ZFP41 ZNF154 ZNF254 ZNF296 ZNF300 ZNF454 ZNF471 ZNF506 ZNF558 ZNF560 ZNF619 ZNF630 ZNF667 ZNF677 ZNF681 ZNF714 ZNF736 ZNF835 ZNF880 ZP3
Column: mmc4.xlsx-Sheet1-Unnamed_1
Caption: 15 before RUV to 243 after RUV correction on 20 factors, Figure 5A, middle; **Table S3**  Table S3. DE Genes between the Two Cell Lines in Bulk Samples (after Correction on 20 RUV Factors) and in 5 of 6 Single-Cell Subpopulations, Related to Figures 5 and 6A

Genes (39): AFF2 AK4 BTBD17 EGFR FOXP2 FTH1 HIVEP2 IGF1 IGSF9 KCNIP2 MAP3K21 NLGN1 NMRAL1 NNAT NPIPB15 NXT2 PCDHB15 PIGV PLEKHA7 PLOD2 PLTP PPP2R2C RBMS2 RTKN SDK1 SLC25A19 ST6GALNAC5 STK16 TAF9B TEP1 THEM4 TMEM121 TMSB4X TNFRSF25 TSPYL5 TTC21A URB1 ZFP3 ZNF736
Column: mmc4.xlsx-Sheet1-Unnamed_2

Genes (55): ACBD6 ADAMTS5 AHSG ANGPT1 ANGPTL2 BEST3 CAPN14 CDC20 CIP2A CNKSR3 COL2A1 CRYM CRYZ DNAH1 DPP6 EGFR ELN FDFT1 FZD1 GABRD GPR137C GSX1 H1-5 HKDC1 IL13RA1 KCNK1 MGP MLIP MMP2 NACC2 NUPR1 PARP9 PAX3 PNPLA4 POSTN PPCDC QPCT RHOV RNLS SERTAD4 SLC25A34 SLC35F2 SLC43A3 STK32B SYT17 THBS1 TMSB4X TONSL TPBG TSPYL5 TTC12 ZNF19 ZNF560 ZNF630 ZNF736
Column: mmc4.xlsx-Sheet1-Unnamed_3

Genes (48): ABHD15 ACRBP ADAMTS1 ADAT3 ARHGAP31 ARHGEF39 BLM CCDC102B CHST3 COL16A1 COL25A1 CUBN DPP6 ECHDC3 FAM107A FILIP1L FRMD8 GABRD HSD17B8 ITPKB KCNA5 MCAM MYD88 NPR2 OIP5 PALD1 PCSK4 PIK3CD PIP5KL1 PLP2 PNPO RASGRP2 RGS6 RNASEL SENP8 SLC10A4 SLC30A3 SPHKAP SSC4D STUM TOGARAM2 TPPP3 TRIP6 TSPYL5 VWA5B2 ZNF560 ZNF563 ZNF587B
Column: mmc4.xlsx-Sheet1-Unnamed_4

Genes (16): ANO4 CTSF CYP2D7 DNAJA4 GADD45B GNAT2 GPX3 KCNK6 PNMA3 RGS7BP RYR2 TINCR TNR TUNAR VAX1 ZNF558
Column: mmc4.xlsx-Sheet1-Unnamed_5

Genes (23): CCL2 CNTNAP2 CRABP1 CRABP2 EPHA2 GDF15 GPC3 GSN INPP5D MVP OTULINL PHF13 PNOC ST3GAL1 STRA6 TAF9B TFAP2C TFCP2 TSNARE1 ZBTB8B ZNF558 ZNF561 ZNF667
Column: mmc4.xlsx-Sheet1-Unnamed_6

Paper: PMC6178242
